Paper: PMC9013368
Source: Rummagene, which extracts columns of genes from supplementary tables. Genes are given as human symbols even where the study used another organism, and not in the table's order.

Column: 41598_2022_10317_MOESM5_ESM.xlsx-Sheet1-Unnamed_1
Caption: of different transcriptional modulators in BMDMs infected with L. donovani amastigotes or promastigotes (Table **S3**)  Supplementary Table S3
Genes (32): YY1, CIITA, EPAS1, ATF4, RUNX3, STAT2, POU5F1, FOS, FOXP3, NFKB1, STAT1, REL, IFI16, WDR5, NFE2L2, IRF7, IRF3, CREB1, SIRT1, CEBPA, CEBPB, TRIM24, NFATC2, SPI1, SOX6, MYC, SP1, KLF4, SMAD3, FOXO1, RELA, TP73
